Source: Rummagene, which extracts columns of genes from supplementary tables. Genes are given as human symbols even where the study used another organism, and not in the table's order.

Genes (15): BAX, BCL2, CDK4, CDK6, CRIPTO, DPPA5, GAPDH, NAMPT, NANOG, NMNAT1, NMNAT2, NMNAT3, NNMT, PCNA, SOX2
Column: 13287_2019_1408_MOESM5_ESM.docx-0-Target_Name
Caption: were normalized to GAPDH expression levels. The primer sequences are presented in Additional file **5**  Additional file 5: Table S1. Sequences of primers used in RT-PCR. Table S2. Metabolites between OA FLS and RA FLS. Table S3. Metabolites between FLS and iPSC. Table S4. Metabolites between OA iPSC and RA iPSC. Table S5. Identified compounds using LC-Mass spectrometry

Paper: PMC6858676
